Gene lists read by software from the paper's tables and supplementary files (Rummagene). Names were converted to human gene symbols, whatever the organism studied; row order is not kept.

Genes (24): BRAF, KEL, RB1, PDGFRA, TSC2, PIK3CA, PIK3R1, TP53, NOP53, TP73, PTEN, TERT, DAXX, CIC, FUBP1, IDH2, CDKN2A, NF1, EGFR, KRAS, ATRX, TSC1, MSH6, IDH1
Column: vdz059_suppl_suplementary_table_2.xlsx-Supplementary_Table_2-Unnamed_2
Caption: analyses revealed at least one nonsynonymous alteration or CNV in all cases (Figure 2, **Supplementary Table 2**)  Click here for additional data file

Genes (30): RB1, PTEN, DAXX, FOXR2, CIC, IDH1, PIK3R1, TSC2, NF1, FUBP1, H3C2, ATRX, KEL, PIK3CA, LZTR1, BRAF, MSH6, H3-3A, PDGFRA, TP73, KRAS, QKI, EGFR, IDH2, NOP53, MET, CDKN2A, TSC1, TP53, CDKN2B
Column: vdz059_suppl_suplementary_table_1.xlsx-Supplementary_Table_1-Unnamed_2
Caption: was also applied to the samples in order to complete and validate the findings (**Supplementary Table 1**)  Click here for additional data file

Genes (14): H3-3A, CDKN2A, ATRX, BRAF, TERT, IDH2, PTEN, EGFR, H3C2, PDGFRA, IDH1, TP53, ACVR1, H3C3
Column: vdz059_suppl_suplementary_table_1.xlsx-Supplementary_Table_1-Unnamed_8
Caption: was also applied to the samples in order to complete and validate the findings (**Supplementary Table 1**)  Click here for additional data file

Paper: PMC7212869
